Source: Rummagene, which extracts columns of genes from supplementary tables. Genes are given as human symbols even where the study used another organism, and not in the table's order.

Genes (11): VDR, KATNBL1, CEACAM1, SLC11A2, ASAP1, ASS1, TCF7L2, BCL6, ST3GAL2, KDM4A, NECTIN2
Column: main.nxml--p-value
Caption: analyzed by the Enrichr web platform. Significant (p < 0.05) ontologies were listed in **Table 1**  Gene ontologies, their corresponding p-values and common upregulated genes0.00005859CEACAM1,NECTIN2CEACAM1, KIAA1109NECTIN2ASS1CEACAM1ASAP10.01016SLC11A2ST3GAL2VDRKDM4ATCF7L2KDM4A,TET2VCAN,ASS1KATNBL1BCL6VCAN, MUC5ACACTR2, VCAN

Paper: PMC8803645
